Gene lists read by software from the paper's tables and supplementary files (Rummagene). Names were converted to human gene symbols, whatever the organism studied; row order is not kept.

Genes (5): SEMA3G, DGKA, IKZF1, SOWAHC, TRPV4
Column: ijo-54-05-1651.nxml--Gene_ID; ijo-54-05-1651.nxml--Gene_name
Caption: subfamily V member 4, ankyrin repeat domain-containing protein SOWAHC, semaphorin-3G and DNA-binding protein Ikaros (**Table IV**)  Potential transcription factors and genes associated with CASC9 (lncRNA ID, ENSG00000249395) from LncMAPDGKATRPV4SOWAHCSEMA3GIKZF1

Paper: PMC6439977
